Gene lists read by software from the paper's tables and supplementary files (Rummagene). Names were converted to human gene symbols, whatever the organism studied; row order is not kept.

Genes (12): G0S2, LIPE, ADRB1, MGLL, ADRB3, CAV1, PNPLA2, PLIN1, PDE3B, CIDEA, ADRB2, ABHD5
Column: EC-19-0507.nxml--Unnamed_0
Caption: 0.0001. Differences in the baseline AT expression of the studied genes are shown in **Table 1**  Baseline (before dietary intervention) AT gene expression (A.U.) in normal-weight (n = 20) and obese subjects (n = 52)PNPLA2LIPEMGLLPLINABHD5CIDEACAV1G0S2ADRB1ADRB2ADRB3PDE3B

Paper: PMC6993275
